Gene lists read by software from the paper's tables and supplementary files (Rummagene). Names were converted to human gene symbols, whatever the organism studied; row order is not kept.

Genes (1710): AAMDC AARS1 AATF ABCA1 ABCE1 ABCF1 ABCF2 ABHD2 ABHD5 ABHD6 ABI1 ACAD10 ACADVL ACAT1 ACAT2 ACD ACLY ACOT8 ACP3 ACP6 ACRV1 ACSBG2 ACSL3 ACSM3 ACTMAP ACTN1 ACTR10 ACTR1B ADAM17 ADAM2 ADAP1 ADARB1 ADCY1 ADCY3 ADD3 ADH5 ADISSP ADNP2 ADORA2B AGO3 AGPAT5 AHR AHSA1 AIMP1 AIMP2 AJAP1 AK2 AKAP1 AKIRIN1 AKR7A2 ALDH1B1 ALDH3A2 ALDH6A1 ALDH7A1 ALDH9A1 ALG5 ALK ALLC AMACR AMD1 ANAPC13 ANAPC5 ANK1 ANKFY1 ANKRA2 ANKRD10 ANKRD11 ANKRD12 ANKRD36B ANKRD49 ANO10 ANP32A ANP32E ANXA3 AP2B1 AP2M1 AP5S1 APAF1 APOBEC3B APTX ARB2A ARCN1 ARF1 ARF4 ARF6 ARFIP2 ARHGAP25 ARHGAP29 ARHGAP32 ARHGAP45 ARHGDIA ARHGEF5 ARHGEF7 ARID4A ARID5B ARL1 ARL4C ARMCX3 ARPC5 ARPC5L ARTN ASCC2 ASH2L ASNS ASPH ASPM ASXL1 ATF7IP ATG101 ATG13 ATG2B ATG3 ATG4A ATG4B ATM ATP13A3 ATP1B1 ATP2A2 ATP5MJ ATP6V0A2 ATP6V0B ATP6V0C ATP6V1C1 ATP6V1D ATXN3 AUH AUNIP AVL9 AVP B4GALT5 BACH1 BAG1 BAG2 BAG5 BAG6 BAHCC1 BAZ2B BBC3 BBLN BBOF1 BBS1 BCAS2 BCKDHA BCL6 BCLAF1 BCS1L BHLHE40 BICRAL BIK BLCAP BLM BMERB1 BNIP1 BNIP3L BOLA1 BORA BPTF BRD3 BRD8 BRMS1 BRWD1 BSDC1 BTG1 BTG2 BTG3 BUB1 BUD23 BYSL C10orf95 C11orf24 C12orf43 C19orf53 C1orf50 C5orf22 CA12 CACYBP CALB2 CALCOCO1 CALHM2 CALM1 CALR CALU CAMK2N1 CAMSAP1 CAMSAP2 CAND1 CAPN9 CARD10 CARF CARHSP1 CARS1 CASP7 CAST CAVIN1 CBFB CBLB CBR1 CBS CBX7 CC2D1A CCDC28A CCDC47 CCDC59 CCDC7 CCDC85B CCDC86 CCHCR1 CCND3 CCNE1 CCNE2 CCNG1 CCNG2 CCNI CCNL1 CCPG1 CCT2 CCT3 CCT4 CCT5 CCT6A CCT6B CCT7 CD1C CD248 CD4 CD55 CD59 CD99 CDC14A CDC25C CDC37 CDC5L CDC6 CDCA3 CDK10 CDK12 CDK19 CDK5RAP1 CDK9 CDKN1B CDKN3 CDON CDR2 CDT1 CEBPB CEBPG CELF1 CELSR3 CENPB CENPF CEP57 CEP68 CEP72 CETN3 CFAP298 CFB CFLAR CFP CHAC1 CHAF1A CHAF1B CHCHD3 CHD1 CHD3 CHD9 CHFR CHIC2 CHMP1B CHMP2B CHMP6 CHORDC1 CHRNA5 CHST11 CHUK CIAO1 CIAO2B CIAPIN1 CIRBP CIT CKAP4 CKLF CKS2 CLCC1 CLCN7 CLEC10A CLEC16A CLN5 CLOCK CMC2 CNIH1 CNNM2 CNNM3 CNOT2 CNOT8 CNTRL COA3 COA4 COA7 COL11A1 COL4A3 COPB1 COPS4 COPS8 COPZ2 COQ10B COQ8A CORO1A CORO1C CPNE1 CRABP2 CRBN CREB3L2 CREBL2 CREBZF CRELD2 CREM CRIPT CRTAP CRY1 CRYZL1 CSE1L CSF2 CSK CSNK1A1 CSNK2A2 CSRP1 CSRP2 CST3 CSTF2 CTCF CTDSP2 CTH CTNNBL1 CTNND1 CTPS1 CTSA CTSB CTSH CTSK CTTNBP2NL CUL1 CUL3 CUL4B CUL7 CWC25 CXCL13 CXXC4 CYB5A CYB5B CYLD CYP51A1 DAD1 DBI DBN1 DBP DCAF10 DCAF11 DCAF8 DCTN5 DCUN1D2 DCUN1D4 DDA1 DDB2 DDHD2 DDIT4 DDOST DDX10 DDX18 DDX19A DDX21 DDX24 DDX39A DDX3X DDX47 DDX5 DDX54 DDX56 DEFA5 DEGS1 DELE1 DENND4B DENND5A DENR DEPTOR DERL2 DESI1 DESI2 DEXI DFFA DHCR7 DHDDS DHX16 DHX30 DHX40 DHX58 DICER1 DIMT1 DIP2C DKC1 DLAT DLG4 DNAJA1 DNAJA3 DNAJB1 DNAJB6 DNAJC16 DNAJC2 DNAJC8 DNASE1 DNPH1 DNTTIP2 DOLK DPY19L4 DR1 DRAP1 DRG1 DTL DTNA DUSP11 DUSP2 DUSP3 DUSP6 DUT DYNLL1 DYNLT3 DYRK2 DZANK1 E2F3 EAF2 EAPP EBP ECD ECI2 EDF1 EDNRA EEF1E1 EEIG1 EHD3 EHD4 EIF1AX EIF2AK1 EIF2AK3 EIF2B3 EIF2B4 EIF2S1 EIF2S2 EIF3B EIF3G EIF3J EIF4A3 EIF4E EIF4ENIF1 EIF5 EIF5B ELF2 ELK4 ELOA ELOVL5 ELOVL6 ELP5 EMC6 EMC7 EMC8 EMG1 EML1 ENDOD1 ENDOG ENO2 ENOSF1 ENTREP1 EPB41L1 ERBB3 ERMAP ERP44 ESF1 ESPL1 ESR1 ESRRB ESS2 ETF1 ETHE1 ETNK1 ETS2 EVL EXOC1 EXOC4 EXOSC2 EXOSC4 F12 FADD FADS1 FAM120A FAM13B FAM149B1 FAM20B FAM3C FANCC FARSA FASTKD1 FASTKD2 FAXDC2 FBXL2 FBXO21 FBXO40 FDFT1 FEN1 FERRY3 FGD1 FHL1 FHL2 FHOD1 FIG4 FKBP14 FKBP1A FKBP4 FLAD1 FLCN FLRT3 FMOD FNDC3B FNTA FOSB FOSL1 FOXA1 FOXJ3 FOXN3 FOXO3 FRAT1 FRAT2 FRMD4A FRYL FTSJ1 FTSJ3 FUT4 FXR1 FXR2 FYCO1 FZD2 FZD4 FZD6 G3BP1 G3BP2 GAB1 GABBR2 GABPB2 GABRR1 GALE GAREM1 GARRE1 GAS1 GAS2L1 GATA3 GATAD1 GATAD2A GCC2 GCDH GCFC2 GCG GCH1 GCLM GDI1 GFOD1 GGA2 GGT1 GINS1 GJA1 GJB3 GLA GLB1 GLI2 GLIPR1 GLRX GLRX2 GLS GLT8D1 GLUD1 GLUL GLYR1 GMNN GMPS GNA11 GNA12 GNG5 GNL2 GNL3 GOLGA3 GOLGB1 GOLPH3L GORASP2 GOSR2 GOT1 GPBP1L1 GPN2 GPR137 GPR137B GPRC5A GRB10 GRB7 GREB1L GRIK2 GRN GRPEL1 GRSF1 GRWD1 GTF2A2 GTF2E2 GTF2H3 GTF3C1 GTF3C2 GTPBP4 GUSB GZMM H1-10 H1-2 H2AC14 H2AC25 H2AC6 H2AC8 H2AJ H2AX H2AZ2 H2BC11 H2BC12 H2BC12L H2BC21 H2BC5 H2BC9 H3C10 H3C7 H4C6 HACD2 HAGH HARS1 HAUS4 HAX1 HBP1 HCCS HCFC2 HDAC2 HDAC5 HDAC6 HEATR1 HEATR3 HECA HELLS HEMK1 HERPUD1 HEXA HEXIM1 HFE HIF1A HIGD1A HILPDA HINFP HK2 HLA-B HMBOX1 HMG20B HMGB2 HMGCL HMGCR HMGCS1 HMGN4 HMMR HMOX1 HNF1A HNRNPA0 HNRNPA1 HNRNPAB HNRNPD HOMER1 HOXA1 HPCAL1 HPRT1 HRAS HSD17B11 HSP90AA1 HSP90AB1 HSPA14 HSPA1A HSPA1B HSPA2 HSPA4 HSPA4L HSPA5 HSPA6 HSPA8 HSPB8 HSPD1 HSPH1 HYOU1 HYPK IARS1 ICA1 ICAM3 ICMT ID2 IDH1 IDH3A IDH3B IDI1 IDS IER3 IFI16 IFIT5 IFRD1 IFT57 IGBP1 IGF1R IGSF3 IKBKB IKZF3 IL23A ILRUN IMP3 IMPA1 ING4 INPP4B INPP5A INSIG1 INTS5 INTS8 IPO7 IRF1 IRF3 IRS2 IRX5 ISCU ISG20L2 ISOC2 ITCH ITGA2B ITGAE ITGB1BP1 ITSN1 ITSN2 JMJD6 JPT1 JRK JUND KANK1 KAT5 KAT6B KATNA1 KBTBD2 KCNAB1 KCNMB4 KCTD2 KCTD5 KDELR2 KDELR3 KDM3A KDM3B KDM4A KDM4B KDM5B KDM8 KDR KDSR KHDC4 KHNYN KIAA1614 KIF13A KIF13B KIF18A KIF5C KIZ KL KLF2 KLF5 KLF7 KLHDC2 KLHDC3 KLHL22 KLHL24 KMT2A KMT5B KPNA1 KRR1 KRT10 KRT2 KRT81 LACTB2 LAD1 LAMA3 LAMP2 LARP1 LARP4 LAS1L LASP1 LDAF1 LDHA LDLR LEPR LEPROTL1 LETM1 LETMD1 LGALS8 LIG3 LILRB2 LIN7C LMNA LMO2 LMO3 LMO4 LPGAT1 LRIF1 LRIG1 LRP8 LRRC17 LRRC23 LRRC42 LRRC59 LSG1 LSM2 LSM5 LSS LYPLA2 MACROH2A2 MAD1L1 MADD MAEA MAFF MAML1 MAN1B1 MANF MAP1LC3B MAP3K3 MAP3K9 MAP7D1 MAPK1IP1L MAPK6 MAPK8IP2 MAPKAPK3 MAPRE1 MARCKSL1 MARF1 MAT2A MAT2B MAX MBD4 MBTPS1 MCAM MCFD2 MCM10 MCM3 MCM3AP MCM6 MCMBP ME1 MEAF6 MECP2 MED14 MED23 MED27 MED8 METAP2 METTL25B METTL5 MFAP3L MFN2 MGAT2 MICA MICAL2 MICALL1 MICALL2 MICB MICU1 MINDY1 MINK1 MIS12 MKLN1 MKRN1 MKS1 MLEC MLLT10 MLLT11 MLX MMD MMUT MOB4 MOCS2 MORC4 MORF4L2 MOSPD2 MPZL1 MR1 MRPL15 MRPL18 MRPL19 MRPL3 MRPL39 MRPL46 MRPL58 MRPS11 MRPS12 MRPS17 MRTO4 MSH6 MSMO1 MST1 MSTO1 MSX1 MTAP MTCP1 MTHFSD MTMR2 MTMR6 MTO1 MTREX MTRR MTX2 MUC3B MUL1 MUTYH MVD MVK MXD1 MXD3 MXD4 MXI1 MYB MYBBP1A MYC MYCBP MYCL MYD88 MYDGF MYLIP MYO6 N4BP2L1 NAA15 NAA35 NAA50 NANOG NANS NAP1L2 NARS1 NAT10 NBN NCAPG2 NCK1 NCR3 NCS1 NDC80 NDRG1 NDST2 NDUFA10 NDUFAF4 NEDD9 NEK2 NEK7 NES NETO2 NFYB NFYC NGLY1 NIP7 NIPBL NISCH NMD3 NMNAT2 NOC3L NOL11 NOL3 NOL6 NOL7 NOLC1 NOP14 NOP16 NOP56 NPC2 NPLOC4 NQO2 NR2C2 NR2F2 NRAS NSDHL NSF NSUN5 NTSR1 NUCB2 NUDC NUDT18 NUDT2 NUDT6 NUFIP1 NUMA1 NUP153 NUP155 NUP58 NUP85 NUP88 NUP98 NUSAP1 NXF1 NXT1 OARD1 ODC1 OFD1 OGA OGFOD1 OGFOD2 OGT OPCML ORAI2 ORAI3 OSBP OSER1 OSTM1 P2RY2 P4HA1 PABPC4 PAFAH1B1 PAICS PAK4 PALLD PAM PAPOLA PARP2 PARP4 PARP6 PBX1 PBXIP1 PCMTD2 PCOLCE2 PCSK6 PDCD11 PDCD4 PDCD5 PDE6D PDGFD PDIA4 PDIA6 PDK2 PDLIM7 PDS5A PDSS1 PER2 PEX3 PEX7 PFDN1 PFDN2 PFKP PGLS PGM3 PHACTR2 PHC2 PHF10 PHF3 PHGDH PHLDA1 PHLDA2 PHTF2 PIGP PIGT PIK3CA PIK3CD PINK1 PIP4K2C PIPOX PITPNB PKP1 PLA2G3 PLAUR PLCB4 PLD1 PLEKHB2 PLIN2 PLK2 PLPBP PLPP3 PLXDC1 PLXNB1 PMAIP1 PMM1 PMM2 PNISR PNN PNPLA2 PNRC1 POFUT2 POGK POGZ POLA2 POLD4 POLE2 POLE3 POLQ POLR2B POLR2E POLR2F POLR2K POLR3G POLR3K POP5 POP7 POPDC3 POR PPAN PPCDC PPFIA1 PPIC PPID PPIF PPM1A PPM1D PPM1H PPME1 PPOX PPP1R13L PPP1R14D PPP1R8 PPP2CA PPP2CB PPP2R1B PPP2R2B PPP3CB PPP6C PPP6R3 PPRC1 PRDM2 PRDX3 PREB PREPL PRKAB2 PRKACB PRKAG2 PRKAR2A PRMT1 PRMT2 PRMT3 PRNP PRORP PRPF4 PRPS1 PRPSAP2 PRR13 PRR4 PRSS8 PRUNE1 PSEN1 PSMA3 PSMA6 PSMC1 PSMC2 PSMC5 PSMD11 PSMD12 PSMD14 PSME3 PSME4 PSMG1 PSPH PSRC1 PTDSS1 PTP4A1 PTPN2 PTPRA PTPRF PTRH2 PTS PUF60 PUM1 PUM2 PUM3 PUS7 QKI QRSL1 R3HDM2 RAB14 RAB1A RAB29 RAB31 RAB33A RAB38 RAB5IF RAB8A RAD21 RAD50 RAD51C RAI14 RALGDS RANBP1 RANBP10 RANBP2 RAPGEF2 RASA1 RASSF3 RB1CC1 RBL2 RBM12 RBM25 RBM3 RBM38 RBM4B RBM5 RCAN1 RDH11 RECQL5 REEP5 RER1 RERE REST RETREG2 RETSAT RFC3 RFC5 RFX5 RGS10 RGS19 RIN2 RIOK2 RIOK3 RIOX2 RIPK4 RIPOR1 RMC1 RMND5A RNASEH1 RND1 RNF114 RNF13 RNF138 RNF186 RNF216 RNF25 RNF32 RNF4 RNF44 RNGTT RNMT RO60 RPE RPIA RPL36AL RPL39L RPN1 RPP21 RPP25 RPP40 RPS6KA5 RRBP1 RREB1 RRM2 RRN3 RRP1 RRP15 RRP1B RRP9 RRS1 RSBN1 RSRP1 RTN2 RUFY2 RXRB RYBP SAMD4A SAP30L SAR1A SAR1B SASH1 SCAF8 SCAMP1 SCAMP4 SCD SCYL3 SDC1 SDF2L1 SEC13 SEC23A SEC23B SEC23IP SEC24D SEC61A1 SEC61B SEH1L SELE SENP3 SENP5 SEPHS1 SEPHS2 SERBP1 SERINC1 SERINC3 SERP1 SERPINB1 SERTAD2 SESN1 SET SETD1B SETD3 SETD6 SETDB1 SF1 SF3B3 SF3B4 SFI1 SFN SFXN1 SGK1 SH2B2 SH3BGRL SHLD2 SHOC2 SHQ1 SHROOM2 SIAH2 SIDT1 SIDT2 SIGLEC8 SIRT1 SIRT6 SKAP2 SKP2 SLBP SLC13A1 SLC14A2 SLC15A1 SLC16A1 SLC16A3 SLC16A6 SLC16A7 SLC19A1 SLC1A1 SLC1A4 SLC1A5 SLC20A1 SLC24A1 SLC25A11 SLC25A15 SLC25A17 SLC25A32 SLC27A2 SLC29A1 SLC2A10 SLC2A6 SLC30A9 SLC31A1 SLC33A1 SLC35A5 SLC35B1 SLC35E2B SLC35E3 SLC35H1 SLC38A2 SLC38A6 SLC39A14 SLC3A2 SLC4A7 SLC52A2 SLC5A3 SLC7A1 SLC7A11 SLC7A5 SLC7A6 SMAD3 SMAD4 SMARCA2 SMARCA5 SMC5 SMCO4 SMOX SMPDL3A SNAPC3 SNRNP40 SNRPA1 SNRPD1 SNX1 SNX3 SNX5 SOX13 SOX4 SOX9 SPAG1 SPANXC SPATA2 SPATS2L SPCS3 SPOCK2 SPOP SPR SPRED2 SPSB3 SPTLC2 SPTSSA SQLE SRM SRP19 SRP72 SRPRB SRRM1 SRRT SRSF1 SRSF2 SRSF3 SRSF6 SRSF7 SS18L2 SSH1 SSR1 SSX2IP SSX3 ST3GAL1 ST6GALNAC2 STAG2 STAM2 STARD13 STARD7 STC1 STIP1 STK16 STK39 STON1 STRA6 SUB1 SUCLG2 SULT2B1 SUN2 SUPT16H SUPT6H SURF1 SVIL SWAP70 SYF2 SYNCRIP SYNJ2 SYNM SYP SYT17 TACO1 TAF11 TAF13 TAF2 TANK TARDBP TARS1 TATDN2 TBC1D10B TBC1D2B TBC1D4 TBC1D8 TBC1D9 TBL2 TCERG1 TCP1 TDG TDP1 TEAD4 TECR TES TESK2 TEX261 TFAM TFDP1 TFDP2 TFE3 TFPT TFRC TGM2 THAP7 THOC1 THRA THRB THUMPD1 TIA1 TIGAR TIMM17A TIMM44 TIMM8A TIMM8B TIPIN TIPRL TK2 TLE1 TLE3 TLN1 TMCO6 TMED2 TMED5 TMED7 TMEM109 TMEM121 TMEM14A TMEM187 TMEM230 TMEM243 TMEM260 TMEM33 TMEM41B TMEM43 TMEM70 TMEM87A TMEM94 TMEM97 TMPRSS2 TMX4 TNFAIP8 TNFRSF12A TNKS TNRC6B TNXB TOM1 TOMM40 TOP2A TOPBP1 TOR3A TP53 TPD52L1 TPD52L2 TPM1 TPP1 TPPP3 TPRKB TPSAB1 TRAF3 TRAK1 TRAK2 TRAPPC3 TRAPPC6A TRAPPC9 TREX1 TRIB1 TRIB3 TRIM13 TRIM24 TRIM33 TRIM66 TRIO TRIOBP TRIP10 TRIP12 TRIP6 TRIT1 TRMT1L TRMT61A TSG101 TSLIG3A TSPAN31 TSPY1 TSR1 TSTD2 TTC23 TTC27 TTC31 TTI2 TTK TUBA4A TUBB2A TUBB3 TUBB4B TUBB6 TUBG1 TXNDC15 TXNDC9 TXNIP TXNL1 TXNL4B TXNRD1 TXNRD3 TYW2 U2AF2 U2SURP UAP1 UBAC1 UBAP2L UBE2D2 UBE2D3 UBE2E1 UBE2G2 UBE2H UBE2J1 UBE2K UBE2L3 UBE2L6 UBE2M UBE2N UBE2V2 UBE3A UBR4 UBXN7 UCHL5 UCK2 UFD1 UGDH ULBP2 ULK1 UMPS UNKL URI1 USP14 USP2 USP22 USP3 USP33 USP39 UTP11 UTP14A UTP18 UTP3 VAPB VCL VCP VDAC2 VDAC3 VEGFA VEGFC VGLL4 VIPAS39 VKORC1 VOPP1 VPS11 VPS13B VPS26A VPS28 VPS4B VRK1 VRK3 WAC WARS1 WASF1 WASF3 WASHC4 WDR1 WDR19 WDR3 WDR37 WDR4 WDR43 WDR45B WDR46 WDR48 WDR59 WDR5B WDR74 WDR77 WDTC1 WEE1 WHR1 WIPF2 WIPI2 WNK1 WSB1 WWTR1 XPC XPNPEP1 XPO6 XPOT XYLB YARS1 YIPF3 YIPF5 YIPF6 YME1L1 YPEL1 YPEL5 YRDC YTHDC1 YTHDC2 YTHDF1 YTHDF3 YWHAZ ZBTB10 ZBTB44 ZC3H13 ZC3H4 ZCCHC10 ZDHHC24 ZDHHC6 ZDHHC7 ZEB1 ZFP36L2 ZFR2 ZFTRAF1 ZFX ZKSCAN1 ZMPSTE24 ZMYM4 ZMYM5 ZMYND10 ZNF134 ZNF143 ZNF146 ZNF202 ZNF224 ZNF266 ZNF268 ZNF277 ZNF302 ZNF33B ZNF410 ZNF500 ZNF510 ZNF512B ZNF516 ZNF593 ZNF606 ZNF638 ZNF688 ZNF706 ZNF75D ZNF787 ZNRD2 ZPR1 ZSCAN26 ZSCAN32 ZSCAN9 ZWILCH ZWINT ZYX
Column: bcr2594-S2.XLS-Sheet1-Name
Caption: small-molecule inhibitors [37]. We compared cells treated with inhibitors for PI3K (specifically, wortmannin or LY-**2**)  Additional file 2Genes in the transcriptomic signature of PI3K signaling. Complete set of genes in the transcriptomic signature of PI3K signaling, based on the Connectivity Map (CMap) dataset  Click here for file

Paper: PMC2917035
